Source: Rummagene, which extracts columns of genes from supplementary tables. Genes are given as human symbols even where the study used another organism, and not in the table's order.

Genes (12): VIM, CD34, TFRC, GAPDH, PTPRC, LPL, ACAN, ITGB1, COL1A2, ATF4, ALCAM, MAP2
Column: 10561_2018_Article_9701.nxml--Gene
Caption: primers were designed by NCBI primer-blast and details of primers were list in Table **1**  Primer sequences used for RT-PCRCD29CD71CD166VimentinFibronectinPPAR-γLPLATF4COL1A2ACANVIMMAP2GAPDHCD34CD45

Paper: PMC6280870
